Gene lists read by software from the paper's tables and supplementary files (Rummagene). Names were converted to human gene symbols, whatever the organism studied; row order is not kept.

Genes (22): CCR6, CXCL10, NCAM1, PTPRC, CD27, IL5, IL10, IL17A, CCR7, CD19, IL2, IL7R, IL6, CD38, CCR4, IL17F, IL4, IL3RA, CD4, KLRB1, CD80, CD14
Column: ADVS-13-e16401-s001.docx-3-Target

Paper: PMC12904077
